Paper: PMC10284807
Source: Rummagene, which extracts columns of genes from supplementary tables. Genes are given as human symbols even where the study used another organism, and not in the table's order.

Column: 41598_2023_Article_35612.pdf-1-Target_gene
Genes (5): PTGS2, OSGIN1, IL6, GAPDH, HMOX1
